Paper: PMC5054714
Source: Rummagene, which extracts columns of genes from supplementary tables. Genes are given as human symbols even where the study used another organism, and not in the table's order.

Column: mmc4.xls-Sheet1-Table_S4_DEGs_involved_in_pathways_in_cancer
Caption: Supplementary Table S4DEGs involved in “pathways in cancer”
Genes (144): MAP2K2 EGLN3 BCL2 WNT3 PTGS2 HIF1A TCF7 RAC2 LAMB2 RBX1 ITGB1 TPM3 BMP4 CBLB CDKN2A WNT9A RALBP1 APC LAMA1 MECOM CDKN1B PLD1 TGFB2 FGF2 STK36 LAMB1 CYCS ITGAV MYC TRAF1 HHIP VEGFA BAX HSP90B1 E2F2 STK4 RALGDS GRB2 DAPK1 RXRB TPR FADD CREBBP FGF11 FZD7 ABL1 CDK4 HSP90AB1 ETS1 CCNE2 CDKN1A ELOB FZD6 PTCH1 RAC3 LAMA5 JUP PIAS3 KITLG CDK6 CCNA1 PLCG1 LAMB4 LAMC2 CRKL HDAC1 ERBB2 PIAS1 CCND1 LAMC1 BIRC3 FZD5 CTBP2 CDKN2B IKBKB ITGA3 TGFBR2 SKP2 IGF1R HRAS LAMB3 AKT2 JAK1 SMAD2 FZD2 E2F1 SOS2 MAPK1 EP300 GLI2 MET EPAS1 AXIN1 RAF1 ZBTB16 EGFR NKX3-1 BCL2L1 TP53 BAD HSP90AA1 SMAD3 WNT5B HDAC2 EGLN1 FAS STAT5A RUNX1 MAPK9 CDH1 RB1 MMP9 GSTP1 LAMA3 MMP1 MDM2 ITGA6 SMO FGFR1 MSH6 STAT5B TGFBR1 NFKB1 RHOA FGFR2 PIK3CA MTOR STAT3 AKT3 TRAF5 FOS TRAF4 GSK3B COL4A2 BIRC2 WNT5A ACVR1B FN1 BIRC5 DVL1 ITGA2 FZD3 WNT7B MSH2

Column: mmc4.xls-Sheet1-Unnamed_2
Caption: Supplementary Table S4DEGs involved in “pathways in cancer”
Genes (142): DVL1 BAX CREBBP STK4 FZD3 CDH1 BMP4 RAC2 GSTP1 SMO FADD HDAC1 AXIN1 STAT5A TPR RB1 HSP90AB1 FZD2 TGFB2 LAMB1 SMAD2 MECOM FZD7 DAPK1 PLCG1 LAMB2 HRAS COL4A2 SKP2 ACVR1B WNT5B HIF1A MAP2K2 RALBP1 LAMA5 CCND1 TGFBR2 ITGA2 NCOA4 CDKN1A IKBKB EGLN1 ITGA3 LAMA1 CDKN2A ERBB2 GRB2 IGF1R MDM2 ZBTB16 CCNA1 PLD1 FGFR1 LAMA3 LAMB4 CCNE2 CDKN1B RAF1 SMAD3 STK36 EPAS1 WNT9A EGLN3 PTGS2 HSP90AA1 GLI2 PIAS1 WNT7B LAMC2 JUP RHOA ABL1 E2F1 CDK6 RUNX1 AKT2 TP53 PIK3CA TRAF1 FZD5 RBX1 HSP90B1 LAMB3 EGFR APC AKT3 RXRB BAD MTOR FN1 MSH2 CYCS KITLG LAMC1 BIRC2 MSH6 MMP9 ITGA6 TGFBR1 EP300 TRAF5 PTCH1 MAPK1 BCL2L1 NFKB1 ETS1 TCF7 VEGFA PIAS3 FGFR2 SOS2 BIRC5 CDK4 GSK3B CDKN2B MAPK9 ITGAV FZD6 FGF11 BIRC3 ELOB MYC WNT3 MMP1 FAS TPM3 TRAF4 BCL2 ITGB1 CBLB HDAC2 HHIP RALGDS CTBP2 RAC3 JAK1 FGF2 STAT3 STAT5B FOS E2F2 WNT5A

Column: mmc5.xls-Sheet1-Table_S5_Highly_regulated_DEGs
Caption: Supplementary Table S5Highly regulated DEGs
Genes (282): STC2 WNT9A ESR1 TLR2 CSF2 BTBD19 MMP9 SCN4B TCP11L2 CSF3 MTMR1 CDK15 PRSS12 LOXL1 MAOA RHBDL1 ATG16L2 NUPR1 GRB14 PPP1R15A PHLDA1 CNKSR3 NTN1 SLITRK6 FZD7 COL5A1 PGAP4 TMEM255B ASNS ADM2 IFNE CLDN7 CPA6 SPX H2BC21 MRAS IQSEC2 MYL9 HSPA8 ANO1 IFITM2 C1QTNF1 IGFBP4 CNTN3 PTGES POSTN VWA5A CTF1 SAA2 CASP14 CHST2 PTGER4 WFDC2 RAB40B NGFR CPE TRIM16 SMIM14 AS3MT AQP3 FLI1 PPP4R4 TAGLN HSPA1A APLN HPDL SEL1L3 B4GALNT4 NRCAM NINJ1 NR1D1 CDIP1 KRT81 CTH TMT1A TLR4 SLIT3 CALHM2 PLIN4 SLC7A11 PHETA2 GRB10 IGFL3 AJAP1 CUL9 SULT2B1 PRTFDC1 TBX18 IDUA GRAMD2A HDAC9 GTPBP6 GPT2 GDF15 ISYNA1 MYEF2 GALNT5 AKAP17A ASMTL SERPING1 APOBEC3F COXFA4L3 TM7SF3 ARRDC4 LIF TREM2 VAMP7 VWDE ECM2 NXPH4 ABCA2 ACP7 SDSL TNC CYYR1 CDHR1 DDR2 LPAR5 EDA2R SVEP1 PMAIP1 RCCD1 APBB1 SUGCT ZBED1 VLDLR RASL11B CCDC69 LCP1 PLEKHG1 BMERB1 CFAP263 NEO1 CRYAB REEP2 PROS1 PGAM1 SEMA3B CWH43 CLDN1 UBA7 PYCR1 PAMR1 TRAF1 ITM2A APOBEC3B SLC25A6 SEMA3D KCNG1 HACD4 CD70 SMIM10L2A CREBRF GCNT4 DMTN PCK2 GLIPR2 SLC16A4 MYL4 CHAC1 CD99 HSD17B2 ZNF471 FTH1 NPAS2 GLS2 CXCL5 GLT8D2 SESN2 DTX3 ALOXE3 ANKRD22 CACNA1G MAGEH1 TP53I11 MSC BEX4 SCNN1G DQX1 PTGS2 MDM2 NOTCH1 PODNL1 TRIM22 TMEM47 G0S2 HTR1B GPM6B MAMDC4 CHST6 TNFRSF14 WNT5B CA9 KRTAP2-3 NYNRIN SAMD5 NLRP1 GNAL CD200 CLEC11A PSAT1 LZTS3 ACCS SLC1A4 TMEM8B NEURL1B PLEKHO1 LGALS3BP GSDMB SAA1 GPX7 GDPD5 ERO1B VCAN CYGB CLTRN CPQ NPNT CXCL2 FBXO32 IL13RA2 PRMT8 GALC SLAMF9 APOE PPP2R3B EPDR1 WNT7B CLIC3 CNTN1 SHMT1 MEGF6 ALDH1L2 MAP1B COL6A1 LY75 ZNF862 GPNMB ARL9 HSPA1B ZSCAN18 AARD PRDM8 SLC43A1 OPLAH OVCH2 MCTP1 LAMA1 ACP5 LAYN KCNJ5 TP53INP1 SPRR1A PHGDH MCOLN3 PIK3IP1 CBS CIB2 SHISA4 ASS1 ZBTB16 IGFBP2 PLCXD1 DNER CDKN1A TMEM61 LRRC75B GPX3 ANKRD29 SLFN13 VEGFA SPATA18 SLC6A9 KLHL24 BCAT1 NECTIN3 INPP5D PRSS3 EFS EPHB2 JDP2 EPGN

Column: mmc5.xls-Sheet1-Unnamed_2
Caption: Supplementary Table S5Highly regulated DEGs
Genes (242): CLDN1 ESR1 SERPING1 NPAS2 GSDMB UBA7 ATG16L2 PLEKHG1 ZBTB16 TP53I11 SLIT3 SLAMF9 FLI1 NGFR GDF15 SPRR1A PHGDH COL6A1 PROS1 TM7SF3 SULT2B1 AKAP17A CHST2 RHBDL1 PSAT1 SDSL LY75 TRAF1 PRTFDC1 HPDL GCNT4 MCOLN3 PYCR1 WNT5B CYYR1 DNER MMP9 PTGES SLITRK6 MDM2 CDKN1A FBXO32 SAA2 IFITM2 MCTP1 AJAP1 SLC6A9 RCCD1 PRSS3 IDUA GPT2 OPLAH RASL11B NEO1 TMEM61 DQX1 CCDC69 OVCH2 TNFRSF14 CYGB APOBEC3F CPE SAA1 WNT9A ANKRD29 TNC GPX3 GRB10 VEGFA SLC43A1 ABCA2 PHLDA1 IL13RA2 PGAM1 CTH CIB2 EPGN CD70 IGFBP4 ALOXE3 TCP11L2 SLC1A4 ASMTL MAGEH1 ERO1B NRCAM MAOA POSTN PRMT8 TREM2 VLDLR EPDR1 GDPD5 CD99 DDR2 ASNS PTGER4 CACNA1G LCP1 TLR4 COL5A1 GPM6B CLEC11A ALDH1L2 EFS SMIM14 CA9 NECTIN3 LIF HTR1B TAGLN SLC25A6 H2BC21 CTF1 ANKRD22 HSPA8 PRSS12 GJA5 GPX7 APLN KCNG1 LRRC75B DMTN HOXB7 CASP14 APBB1 SEMA3B GLS2 EDA2R TRIM22 VWA5A HSPA1A PPP4R4 LAMA1 CXCL2 ADM2 FZD7 ECM2 STC2 HDAC9 G0S2 CNKSR3 GNAL PCK2 CHCHD10 PHETA2 TXNIP ANO1 CALHM2 NOTCH1 VCAN PODNL1 SESN2 SPATA18 SLC7A11 NLRP1 HSPA1B SLFN13 AQP3 LAYN CSF2 MYEF2 ITM2A PLCXD1 ASS1 HSD17B2 CDHR1 SHMT1 IQSEC2 CRYAB COXFA4L3 GRAMD2A SLC16A4 CSF3 PGAP4 IGFL3 TMEM255B CLDN7 LGALS3BP CNTN1 CLTRN TMEM47 ZSCAN18 C1QTNF1 PPP1R15A FTH1 NTN1 CFAP263 MAMDC4 PPP2R3B WNT7B APOBEC3B CHAC1 SCN4B PMAIP1 REEP2 IGFBP2 ZNF471 VAMP7 ARL9 MEGF6 MTMR1 ARRDC4 GLIPR2 KLHL24 CPA6 CLIC3 MYL9 BMERB1 KRT81 SPX TP53INP1 NINJ1 B4GALNT4 ACP5 GRB14 EPHB2 SHISA4 MYL4 GALC CDK15 NR1D1 KCNJ5 CXCL5 LOXL1 NPNT BCAT1 MAP1B SCNN1G TMEM8B CNTN3 LPAR5 WFDC2 NXPH4 APOE GPNMB GALNT5 PTGS2 PLEKHO1 SEMA3D RAB40B CD200
